Source: Rummagene, which extracts columns of genes from supplementary tables. Genes are given as human symbols even where the study used another organism, and not in the table's order.

Genes (13): NDUFB9, CYC1, NDUFA8, COXFA4, CYCS, COX6B1, NDUFB3, NDUFAF1, SDHB, NDUFB10, NDUFA7, COX17, COX7A2L
Column: 41586_2022_4557_MOESM9_ESM.xlsx-Extended_Data_Figure_4g-Unnamed_5

Genes (7): DLX3, ARNT, PPARG, GCM1, ETS2, CDX2, EGFR
Column: 41586_2022_4557_MOESM10_ESM.xlsx-Extended_Data_5f-Unnamed_0

Paper: PMC9007737
